Source: Rummagene, which extracts columns of genes from supplementary tables. Genes are given as human symbols even where the study used another organism, and not in the table's order.

Genes (8): ALK, CDH1, MUC2, MYO15A, ONECUT3, PTGDS, TH, TJP1
Column: mmc1.docx-2-Gene

Paper: PMC10867563
